Source: Rummagene, which extracts columns of genes from supplementary tables. Genes are given as human symbols even where the study used another organism, and not in the table's order.

Genes (12): COL1A2 CCN2 MMP12 COL1A1 GAPDH VWF WNT9A TIMP1 ACTA2 RSPO4 FN1 WNT4
Column: rcmb.2024-0527OCS1.docx-0-Primers

Paper: PMC12699332
